Gene lists read by software from the paper's tables and supplementary files (Rummagene). Names were converted to human gene symbols, whatever the organism studied; row order is not kept.

Genes (14): USP25, NLRC5, OTUD5, USP14, BRCC3, OTUD1, PDE5A, STAT3, USP28, YOD1, SIRT3, USP53, USP36, MIB1
Column: fcvm-12-1582049.nxml-Table_1-DUBs

Paper: PMC12078317
